Source: Rummagene, which extracts columns of genes from supplementary tables. Genes are given as human symbols even where the study used another organism, and not in the table's order.

Genes (20): ENTPD1 CD14 CD226 CD160 NFATC2 TFRC KLRC1 KLRG1 CD7 NCAM1 KLRC2 CD19 TIGIT CD4 LAMP1 TOX KLRK1 B3GAT1 NCR3 EOMES
Column: elife-60095-supp1.xlsx-Feuil1-Human_Antigen
Caption: then immunostained during 30 min at 4°C with the appropriate monoclonal antibodies detailed in **Supplementary file 1**  Antibodies used

Paper: PMC7870135
